Paper: PMC10807712
Source: Rummagene, which extracts columns of genes from supplementary tables. Genes are given as human symbols even where the study used another organism, and not in the table's order.

Column: jciinsight-8-172977-s115.xlsx-Figure_S4A-Unnamed_11
Genes (5): PRB3, CLIC1, BAG6, GPANK1, C6orf47
